Paper: PMC8445446
Source: Rummagene, which extracts columns of genes from supplementary tables. Genes are given as human symbols even where the study used another organism, and not in the table's order.

Column: pone.0257265.s008.xlsx-Table_S5-Unnamed_1; pone.0257265.s006.xlsx-Table_S3-Unnamed_7
Caption: of the CoDeS3D-identified genes are involved in the immune response (see “CoDeS3D” column in **S5 Table**)  159 eQTL-associated genes and their functional categories.(XLSX)  Click here for additional data file
Genes (119): SLC22A5, SMARCE1, PRKD2, RASIP1, RBM6, HLA-C, ADO, RMI2, PPP1R18, HLA-DRB5, RPS26, ASCC2, TMLHE, LY6G5B, HLA-DQA1, IL27, GPX1, NPIPB7, GSDMA, ADCY3, RAB5B, DOK6, NPIPB6, ATF6B, GSDMB, MAPK13, FCRL3, H2AB1, CENPO, SULT1A1, FLOT1, F8, RNF123, ORMDL3, SUOX, F8A1, PTEN, INPP5E, HLA-G, PGAP3, NIPSNAP1, KRT24, SLC26A8, TH, LAT, MST1, MICA, NPIPB9, PSORS1C1, SNAPC4, NKX2-3, TUFM, RASGRP1, THOC5, APEH, SEC16A, CABP7, TMEM170A, LMO7, CYP21A2, HLA-DMB, ALDH2, HLA-DQB1, ZFP57, HLA-DMA, SMAD3, CCHCR1, FKRP, CENPW, TYK2, PDLIM4, CLEC2B, CTLA4, EIF3CL, ZPBP2, RABEP2, LY6G6C, SLC1A5, CD226, SULT1A2, RNF5, MTMR3, GPSM1, UBA7, SH2B1, FIGNL1, SPNS1, MICB, NOTCH4, NTN5, TRIM31, HLA-DQB2, IZUMO1, MAMSTR, CFDP1, SKAP2, C4B, HLA-DQA2, P4HA2, SBK1, INKA1, EIF3C, NUPR1, HLA-A, AMT, ABO, MIGA1, C1QTNF6, CARD9, C4A, FUT2, APOM, VARS2, NICN1, HLA-DRB1, ATG16L1, ENTR1, SGF29, CTSH

Column: pone.0257265.s008.xlsx-Table_S5-Unnamed_4
Genes (21): CTLA4, TH, ORMDL3, SUOX, FCRL3, MAPK13, SLC26A8, C4A, SH2B1, IL27, SMARCE1, LMO7, PRKD2, FUT2, SULT1A2, NTN5, SBK1, CTSH, CLEC2B, FLOT1, RPS26

Column: pone.0257265.s006.xlsx-Table_S3-Unnamed_13
Caption: high-probability causal enhancer T1D SNPs, we found 15 eQTLs associated with 64 downstream genes (**S3 Table**)  GTEx eQTLs and their associated genes as well as nearest genes associated with T1D SNPs.(XLSX)  Click here for additional data file
Genes (73): SIRPG, AMT, DAG1, C2, SUOX, NKX2-3, DCLRE1B, WHR1, SMARCE1, NUPR1, TRIM40, NAA25, TH, SKAP2, BTNL2, RNLS, IKZF4, FUT2, TCTA, TSBP1, SULT1A2, BSN, RHOA, EFR3B, CLEC16A, CTSH, IL27, ERBB3, HLA-DQB1, ATF6B, SMAD3, CTLA4, INS-IGF2, CARD9, IKZF1, NCR3, ABO, RASGRP1, CTRB2, GAB3, C1QTNF6, HLA-DRA, PTPN2, ZNF365, APOBR, SBK1, GSDMB, CENPW, MAPK14, AP4B1, RPS26, TNXB, CD69, CTRB1, TRIM10, CLN3, PRKD2, FCRL3, GPX1, ATG16L1, PRRT1, STRN4, CD226, PTGFR, RMI2, SLC26A8, NICN1, TYK2, SGF29, HORMAD2, NPIPB6, ATXN2, NOTCH4

Column: pone.0257265.s007.xlsx-Table_S4-Unnamed_3
Caption: associated with 64 downstream genes (S3 Table), and 4 SNPs located in 5 lncRNAs (**S4 Table**)  CoDeS3D results: T1D SNP-gene pairs.(XLSX)  Click here for additional data file
Genes (63): SLC2A13, ORMDL3, KRT10, DOK6, MUC21, LRRK2, POMC, MAPK14, PRKD2, IGF2, ABHD16A, MAP7D3, IL27, MAMSTR, F8, SGF29, NTN5, LMO7, DAG1, HOXA5, TRIM31, FLOT1, ENTR1, FCRL3, FUT2, MAPK13, SLC26A8, FUBP1, ATAT1, IP6K2, SH2B1, EFR3B, SUOX, CTLA4, SLC39A5, MIGA1, TLL1, DNAJB4, CD226, APEH, C4A, CTSH, NICN1, RASGRP1, SRPK1, SKAP2, RNLS, HLA-DRA, TH, MUC22, MSH5, CSRP1, RPS26, SH2B3, CLEC2B, CENPW, CLN3, SULT1A2, IDH3G, CCNA2, SMARCE1, APOBR, SBK1
